Paper: PMC12143341 (part 4 of 8)
Gene lists read by software from the paper's tables and supplementary files (Rummagene). Names were converted to human gene symbols, whatever the organism studied; row order is not kept.

Column: mmc3.xlsx-1_Tumor_-_Cluster_Markers-Unnamed_98
Genes (1246): PHLDA1, CCR4, GEM, PGM2L1, MAP3K1, UTS2, UBB, TMA16, TRIP10, CFAP96, SLC66A1, COQ5, IRS2, AHSP, CUL9, CHTF8, ACTRT3, CSNK1G3, FAM174B, CCDC66, DNAJC7, TTC22, GATA3, PUS3, STIP1, HDAC7, AP1S2, CLIP1, MDFIC, RANBP9, SRP19, HMOX1, DDIT3, COA7, LIMA1, HSPA4, CERS4, RNF185, LIMS1, PPIL1, NOPCHAP1, METTL25B, TIRAP, SESTD1, NRARP, TNFRSF18, IL32, AKAP5, OAS1, LARP4, SH3RF2, ATPAF2, IRF1, ZBTB7B, TDRKH, PCTP, USP51, CCDC125, MR1, TMEM184C, IZUMO4, ARHGAP12, IL24, CALM3, ZNF563, TEFM, POU3F1, ABHD8, FAM13A, THEM4, RASL11A, ENGASE, FAH, S100A4, PVALB, PPM1G, MOB3A, PEX3, CCNG2, EEF1E1, MORN2, HSPA6, CABLES1, SNX5, HMGCS1, DIP2B, ICOS, UBE2Z, MXD1, MAPKAPK3, FUCA2, YIPF3, IL15RA, MTHFSD, TNFRSF9, GDPD5, ECH1, PCBD1, NPC2, KLHL42, CHAC1, TLK1, HAPLN3, GLA, P2RY10, UBASH3B, BIRC3, SLC43A2, CD59, TPK1, RANGAP1, REEP2, SLFN12, SRRD, CCDC71L, SETDB2, TOMM34, ZG16B, BRF2, CBX7, GNG8, MAL, AKR1C3, MYOF, ZBTB38, SERPINE1, YWHAH, HS3ST3B1, SHQ1, HSPA2, MAN1A2, SAMHD1, YRDC, DUSP10, CD320, MAP1LC3A, ADK, WWTR1, RNFT1, C17orf67, DGKE, ATP6V0A1, TIPE2, PRKAB1, RRS1, MAPK13, EFCAB7, ARHGAP25, POU2AF1, PHLPP1, ATPSCKMT, VPS25, FAF2, ADAM28, ZBED2, NR4A1, NPDC1, HBP1, CHORDC1, CDR2, RASGRF2, NEDD9, ING3, FAAH2, GRINA, CHST11, BACH1, IL2RA, MKKS, YIPF6, TNFRSF4, SMG9, SWT1, ST6GALNAC4, ZCCHC18, NUAK2, HSDL2, GORAB, RAC1, CD70, SLC8A1, PABIR1, CCND1, LRRCC1, BLM, KCNN4, CHD3, COMMD3, PIM1, STX7, SLC41A1, LAIR2, ASXL1, TTN, CDKN2C, CCNI2, PRMT3, SKAP1, ALDH6A1, UEVLD, RBM23, UBC, HSPB1, CA11, TFE3, HMCES, CARD16, HECW2, RHBDD2, IKZF4, SLC26A11, FARS2, ZNRF1, JUN, ZFAND2A, ARHGAP10, DBNDD2, BTNL9, PLAGL1, MARCHF3, ACVR1, TIAM1, MSI2, PRPSAP2, PTPRCAP, HES1, MUC12, ARF3, FAM50B, WNT10A, DCBLD1, CORO1B, PDGFA, GPHRA, HNRNPH3, MBOAT1, MICAL2, CD80, CYSLTR2, ZC3H12D, KLHL2, ICAM1, MLKL, SLC9A6, MICAL1, GM2A, FBXO45, TRIB1, FKBP14, FLVCR2, NIPAL4, PAPSS1, NKRF, SKAP2, MRPS18C, HPGD, TFRC, TMEM60, NFKB2, MAST4, CHURC1, AGMAT, FANK1, HMGCL, ZYG11B, DUSP4, SMPD3, TSPAN13, NTRK2, SNX20, PYROXD1, C3AR1, NSF, MLYCD, IFIH1, RFK, COL9A2, TCEAL4, CTNS, PABIR3, STAP2, SNX9, CD58, RHOD, HSPA1A, ZNG1E, TRAPPC13, AHCYL2, SLC25A13, HSPA1L, IDNK, GADD45G, NFE2L3, CD27, TSHR, TMT1A, LY6G5C, RMND5B, SESN3, SLC12A6, DCP1B, ELAC1, SPATS2, IL1R2, LIMK2, SEC22A, LMCD1, PGM2, CHDH, PGAP1, TYW5, AMIGO2, ATP2C1, LXN, WDTC1, SAMD8, NMT2, FNDC3B, EPSTI1, DNAJB4, RGS16, ANKRD10, RAP1A, TKFC, TMBIM4, BST2, ALKBH1, TYMP, AGTRAP, MORC3, SUGT1, ISOC1, ZEB1, EGLN1, FOXP3, MMAA, TJP2, CIMAP1B, LRRFIP2, CRADD, DUSP16, SLC1A1, CCND2, RMND1, ARPC1B, PBX3, DDX19B, SLC33A2, GADD45A, ACTR3C, EIF5, ZNF326, CCR6, IKZF2, BCL2L1, EED, CCT4, DMGDH, RHBDD1, ZFAND5, ETV7, PHACTR2, HACL1, STX1A, UCK2, CBR1, MTX2, ACTG2, TRAF3IP2, SYNGR2, MYO1E, CAMK1, TIFA, CEP55, LY75, CENPM, NEDD4, ADAM12, FLNB, TRIM26, MEMO1, RNF187, FAS, GCNT1, FKBP4, TRIM59, APLP2, ZNF688, STAM, FHL3, ARID4A, RYR1, ZMIZ2, MAGEF1, CNIH1, SLC49A4, HADHB, GK, CHAC2, TM2D2, ZC3H7A, MBIP, SLC35E4, MANEA, PPP1R3B, EML2, IGFLR1, ATP13A3, CYP7B1, KLF4, BAX, MBOAT7, PDK2, NAB2, SLC35F2, NAMPT, TAB3, NQO1, SGPP1, TMEM79, NFAT5, VDR, MOB4, FBXO30, CTBS, COCH, KLHDC7B, ACY1, ID3, SGPP2, SLC9A7, RMI2, GPHRB, SERPINE2, LAT2, CADM1, PAAF1, ETV6, MBTPS2, RTKN2, SWAP70, PRDM2, FILIP1L, IER5, STAM2, PLA2G4C, ASCC1, SLC25A14, TRMT44, PLOD3, CCDC50, EVA1B, DCPH1, DCP2, PLIN3, HSD17B7, DIRAS3, LST1, PRELID2, SLC30A6, FCMR, SUOX, G0S2, PECR, HRH2, GPHN, NABP1, TNIP1, RHOV, CD83, ANK1, ACSS2, RBKS, INF2, AP3S2, FCRL3, LTB, NETO2, JAZF1, TMEM65, PIP5K1B, C5orf63, STAC, IL23R, HTRA2, CD79B, IRF5, TSPYL4, ADARB2, MYLIP, DCLRE1B, PPID, SNAP23, HSPBAP1, IL12RB1, GBP2, APOLD1, LGMN, MINPP1, LAYN, SLC16A1, VPS54, NCF2, GOLGA8B, TBC1D8, LMAN2L, TOX2, FRAT2, ASB3, NET1, TTC4, SMS, BEX5, TNFRSF25, NSUN6, RAPH1, EHMT1, PSIP1, TET3, TCTN3, ACCS, NUP37, HIBCH, TRIM32, KLF6, GGT7, ASB2, NAA16, NAPSA, CDH24, EPHB6, BTLA, KLF2, SGMS1, LRG1, BTNL8, ANKRD37, TRAF2, NDUFAF1, REXO2, COX10, SHMT2, AHSA1, ITGB8, KBTBD8, NEU1, ZSCAN16, MICAL3, RAB30, CTNNAL1, PTGIR, CTSA, LAX1, AGFG2, ADORA2A, RGPD2, NINJ1, TBC1D4, LYPLAL1, CCDC117, MAGEH1, CXCR5, HSPH1, HSPA1B, RRAGB, LAPTM4B, IL33R, MYO1C, POLA2, BARD1, PKIA, DDHD1, TAMM41, TMEM263, PLIN2, TMCC2, HILPDA, CDKN2B, CPNE8, MEOX1, GLCCI1, NCOA3, POC5, ACTR1B, THUMPD2, TNPO3, LCP2, GPN1, MYB, PXDC1, STK3, LYL1, TRIM13, EEPD1, GRAMD1A, FANCL, POLK, AEN, SP110, CPEB4, DCTN5, TSPYL2, ARMCX5, C21orf91, TOR4A, MTMR6, NEK10, CCDC141, GCA, GTF2H4, ZNF701, PITPNM2, CPEB3, RCSD1, NCR3, NFS1, FTO, TRMT6, PCBP3, TNFAIP8, HLA-DMA, SERPINI1, TNFRSF8, UNC119, ZCCHC12, TTBK1, MGME1, TSC22D1, TMEM205, BMAL2, NFYC, CLEC7A, SEC11C, MRPS31, MAT2B, SNX10, FBLN7, SPATS2L, IER3, RAB11FIP1, CCDC91, LGALS9, COMMD4, SELL, KLHL28, LYRM4, DPYSL2, PMVK, TOR1AIP2, ANKRD33B, CASK, IL21R, SAMD12, TRAF3IP3, CD4, ZNF333, CBR3, SNX16, CLNK, ZBTB32, OTUD1, PCYOX1L, TPMT, NR2F6, CHRNA5, UXS1, HIVEP3, STK38L, RBM19, H2BC15, CDIP1, WDR53, TCP1, TRIB2, MSRB2, THG1L, MCCC2, SOCS2, SOD2, TCEAL1, GTPBP10, NEMP2, CSF2RB, TMOD1, NSUN3, ABHD4, CACNB2, PEX19, ZSCAN9, ASTN2, ANTKMT, PTER, NECAP2, TNFRSF13B, GIPC1, CASP9, RHOB, RAB33A, METTL8, REC8, NTRK1, MGST2, ADTRP, ZC2HC1A, CCDC9, TNFSF14, CSK, ICA1, CPNE2, TCF4, ATP1A4, NOP58, FAM110A, CEP120, PLEKHF2, AZIN1, ASNS, PPP4R2, TRIM16, ATOX1, SUPT20H, VIPAS39, TRIM69, CD200, LEPROT, SLC16A13, MREG, HYPK, RFTN1, MLH1, ACOX3, PXK, SLX1B, HSPE1, ZFAT, GADD45B, TPP1, DUSP1, ATG4C, TMEM140, UBE2B, ICAM2, USPL1, NDFIP2, HSPD1, EFHD2, NUDT9, PIK3R3, MAP4K3, FAM43A, COX17, GBP4, ARFIP1, PTHLH, UHRF2, INPP1, PLEKHG1, CTU1, AKR1A1, SRFBP1, TNFRSF10D, SLC16A10, FAM124B, MTHFS, GOT2, ALAS1, LY96, BFSP2, TXNDC11, HEBP2, CDK14, EBI3, LRIF1, SLC29A1, GRPEL2, PHLDA2, EXOC1, NFKBIZ, UGP2, GGT1, IFT27, BCAS2, KIN, SETD7, SELP, ARHGAP31, TRIM2, NUBP1, ALDH3A2, DNAJB5, NIT1, SLC25A19, PIM2, LRRC8B, TRAK2, GRSF1, OTULIN, NEK3, CDK7, CCT3, DCPS, GBP5, SFT2D1, MRPL47, GALM, TMEM154, PHKB, FBXL14, TP53INP1, RGS2, METTL2B, ZNF821, GBP3, GLCE, CPM, UPRT, OTUD5, ZC3H12C, RYBP, HEMK2, DBP, DEDD2, MICA, SLC41A2, POMZP3, CHST7, TDRD3, RND1, MTERF2, F5, ABHD3, ARHGEF5, EPAS1, PRDX1, ANKS1B, MOB1B, SPOCK2, NIPAL2, HYI, TAGAP, NUDT5, PI4K2A, BCKDHA, ST6GALNAC6, CCDC159, STYXL1, ACSL1, PDCD1LG2, CRTAP, CISH, PRRG4, CDCA7L, SV2A, CNST, SLCO5A1, TFB2M, CTSC, PROK2, CCDC77, YPEL3, FDXR, ECI1, HDHD2, PRDM1, FAM135A, CHST2, CSF1, SERTAD2, MBNL2, IRAK2, LRRC32, STX6, TMTC2, NPC1, IRF4, FAM114A2, TNFRSF1B, HOXB4, LRRC2, DESI1, TOM1, DNPH1, GALNT7, ADPRH, CREB3L2, INTS12, RCBTB1, STING1, LRRC61, UBQLN1, MOB3C, GPRC5A, CNKSR2, PTGES3, CCM2, ELAPOR1, CEACAM1, CMTM6, MCF2L2, ENTPD1, FAIM2, RILP, NOL7, NFKBIE, IRAK3, DNAJA4, CD28, H2BC5, BTG3, TNIK, TRA2B, LACC1, R3HCC1L, HACD1, RHBDD3, RHOC, CEBPA, HES4, SARNP, FAM78B, IL12RB2, IL1RAP, PMCH, KLHL25, GRAP, ACSL4, RGS1, HDIP1, IL23A, GALK2, DYNC1I2, NDUFV2, LIN7A, DHX57, CAT, IL16, IL17RB, DHRS7B, ZNF85, NAGK, WLS, ACTA2, RENBP, UTP15, FIRRM, DLGAP1, ZNRF2, TBC1D2, GLB1, CD82, SAT1, BAG2, ZNF143, MTHFD1, MIX23, BCAS3, BBC3, REPIN1, ABI2, GPRASP1, MRPL18, APTX, CAB39L, LACTB, ABHD10, IL10RB, ADGRE1, AHR, EPHX2, MTIF2, USP12, TTC7A, TASL, WBP4, CEP135, BATF, UBE2H, TSPAN5, SMG8, ARC, SNX8, ADAT2, TNF, P2RX7, PCED1B, MIIP, HPSE, ATPAF1, CHRNA6, TESK2, PRPF39, AP4B1, LMBRD1, DNAH8, PPP1R15A, STAMBPL1, ERI1, TXNDC16, SPSB1, TMEM117, BARX2, CRLF2, CFL2, PBXIP1, THADA, CEACAM21, NAGA, PTP4A3, TAX1BP3, PRR5, INPP5F, MAF, AP5S1, POFUT3, ATP1B1, HOXB2, SMC4, HSPA8, TLCD5, SDC4, CD276, AAAS, UGCG, AFTPH, FCHO2, ST7, SNX3, IL1A, C3orf38, TRAF3, IL1R1, HDAC9, ZNF281, TMED8, MED7, CTSZ, NCF4, PLCL1, CFP, PPP1R2, HLF, RNF135, ZNF691, PRKCZ, MPV17L2, FAM184A, CCR8, PRKAR1B, ACP5, GCLC, KDM5B, CAMK2D, ZC3HC1, RANBP3, ZBTB24, JSRP1, TMEM169, SLX4IP, FUT7, VWA5A, MAGI1, IL6ST, EIF2B2, TANK, GNA15, MCEE, IL18R1, RDX, PM20D1, PHLDA3, SERPINH1, ZMAT3, NOP10, CASP1, CCT6A, BCL2, RALB, HSP90AA1, MZB1, QTGAL, HLA-DQA1, TNFSF12, CDKL2, PKM, CCL22, CLIC4, ZNF292, CLK1, HTATIP2, RIOK2, SGK1, CTLA4, VAV3, ACTN1, SLC35E3, HSP90AB1, PHTF2, GLRX, PDE9A, ADI1, BMAL1, CYP2R1, PPFIBP1, IL6R, OLFM2, RNF103, SQSTM1, TRMT1L, IL7, LMTK2, ATF3, FRMD4B, DNAJC18, ARRDC3, SMYD3, MIB1, WEE1, ZNF280D, PEA15, SGSH, MKNK1, ORC3, CPA5, C9orf85, PAOX, ORAI3, METTL6, POLI, MMP9, PCK2, BTN2A2, EIF4A2, PGS1, ANXA4, SESN1, TULP4, PICALM, PPP1R3F, THUMPD3, STXBP2, PHF6, YIPF1, BCL3, CCL20, PHPT1, KLHL22, CD79A, LACTB2, ABHD11, SIRPG, PIGM, PGAM5, STX11, HBEGF, ARRB1, B3GNT5, XKRX, LEF1, TIGIT, CRY1, EVI5, NUDT4, POU2F2, SOD1, SLAMF1, ZNF280C, FGL2, SGTB, CTTNBP2NL, DAPP1, DNAJB6, KIAA0040, RUNX1, SMIM13, STXBP4, BASP1, SOX4, RASAL1, TRAF1, GFM2, MCUR1, STAMBP, PMAIP1, SLC25A17, TMCO4, SMAD1, ST13, CDC42EP3, SNRNP35, CACYBP, CSTF2, BCL10, NGRN, ADAM10, ZXDA, DOK2, ZNF528, NMB, CD40, GTF2H2C, ARID5B, LTA, TACO1, AKIP1, FOXO1, LDLR, RGS3, PELI1, DNAJB1, ACOT9, NRIP1, ZFP36L1, SLC25A38, PTTG1, PGF, NRROS, FXR1, H2BC11, KSR1, DNAJA1, NCOA5, EMC9, MYL6B, GNPDA1, PEX7, GORASP1, RBBP8, PKP4, IFNGR2, PRDM8, IKBKB, DDB2, TXNRD2, SLC35F3, MYO5C, CD274, CTNNA1, NAP1L2, LCN10, YPEL2, UCP2, BAG3, ARHGEF12, ARG2, NUDC, PDCL

Column: mmc3.xlsx-1_Tumor_-_Cluster_Markers-Unnamed_106
Genes (460): STK26, NKG7, GTF3C1, CST7, ZEB2, KIR3DL1, DGKD, TMEM184B, CYRIA, AHNAK, DENND3, MYBL1, LYN, JAZF1, NHERF1, MFNG, PLCB1, KLRC4, DOCK11, P2RY8, MYL12A, KIR2DL3, SLC25A20, RGS19, KLRC2, MVD, ADRB2, ADGRG5, TTYH2, NPRL2, APOBEC3G, PPM1L, ABHD17A, MAPK7, LATS2, HCST, KLRG1, ITGAL, CD47, FKBP11, OSBPL5, JMJD6, RAB29, TNF, GCLM, SLC12A7, CERCAM, IL5RA, PPP2R5C, RAP1B, PRR5, KLRD1, SLC15A4, RRAS2, EVA1C, LTBP4, UPP1, TNFRSF1A, G6PD, HIVEP3, OSBPL7, GAB3, EIF5A2, SMAGP, PLEKHG3, EMP3, CD244, PPP1R18, PTPN18, SMKR1, SIPA1, SELPLG, KLF2, CTSF, GNG2, BTN3A1, YWHAQ, TPRG1, ARL4D, ID2, IGFBP3, HENMT1, PLOD1, AUTS2, PSTPIP2, S100B, RHBDF2, SLC25A4, C12orf75, CLIC3, LYAR, GALNT3, WDR37, GLIPR2, STARD3NL, CMC1, GK5, AGTPBP1, FLNA, CTSW, SSX2IP, SYNE1, SYTL1, ADGRE5, RGS9, XPNPEP2, SLC27A3, AGPAT4, CD3G, ST3GAL4, GNPTAB, NUAK1, TTC16, PELI2, MTPN, CISH, CDC25B, RAB11FIP5, GNS, CAMK2N1, FCGR3A, RAP2B, TCF7L2, EPB41L4A, DIP2A, TGFB1, GLUL, GSAP, PDLIM1, ITGB2, CCDC88C, SPON2, SOCS2, TMSB10, KLHDC4, IQSEC1, SCP2, GPR141, ARL4C, SLCO3A1, PPP2R2B, UAP1, ST3GAL5, PORCN, RASSF1, PTPN12, SYNGR1, ZCCHC17, VCL, ENC1, KIF19, LGR6, MAP4K5, ATL1, SLC75A1, IGF2R, STX3, PTPRE, TOR2A, EBP, ATG16L2, IL18BP, USP28, ANXA1, ACSS1, SERTAD3, RNF166, KLRK1, S100A6, SH3BGRL3, TLE4, MYO1F, TYROBP, TBX21, GPKOW, IFITM1, CALHM2, CTDSP1, ST6GAL1, TFEB, S1PR4, GADD45B, KLRF1, PRSS23, AKR1C3, COL6A2, UBE2F, SCD5, PTGER2, YBX3, ABI3, FGR, PRMT2, LAIR2, XCL2, TPST2, ZBP1, ADAM8, ITGA4, CST3, BCL9L, RAB37, RAB27B, FAM8A1, CX3CR1, TOB1, DRC2, HMGN3, PLEK, NME4, C16orf54, RGS3, ITPRIP, C11orf21, PHLDB2, CD99, DHRS7, PEPD, NFATC3, FGFBP2, WDSUB1, ANXA4, DBI, FRY, IER2, ITGB1, SRPK2, PRKD3, WDR45, ADGRG1, BHLHE40, TMBIM1, NCAM1, SLC14A1, NMUR1, TRPV2, RASA3, ARHGAP26, MCOLN2, PLEKHA5, TM4SF19, ZBTB44, PIK3AP1, SLCO4C1, CD160, POFUT4, GZMH, FBXW5, SERPINB6, B4GALT4, SH3BP5, CES1, CDKN2D, FGL2, KLF13, RCBTB2, SIRT2, TGFBR3, GAS7, PALLD, MCTP2, MYOM2, PYROXD2, LPCAT1, PRKCB, CRBN, CCDC112, PTGDS, GFPT2, HLA-C, B3GAT1, IFITM3, PRR5L, S1PR1, TBKBP1, RNF130, SSBP3, PTPN4, SSBP4, PROK2, CD8A, RTP5, RNF126, S100A4, S1PR5, CEP78, TTC38, PTP4A2, LILRB1, PLAC8, CCND3, THRA, RARG, YES1, ADD3, ADAP1, FEZ1, TES, CDC42SE1, SORL1, TRAPPC10, SOX13, NCR1, OSM, PIP4K2A, CLCF1, TMEM71, APMAP, GPR65, MBP, HOPX, PIK3R5, ARPC2, ARRDC3, SLC44A2, CTBP2, SUSD1, CYTH4, ADHFE1, STK38, ENPP4, SUN2, EFHD2, PTRH1, BIN1, CYBA, FCRL3, KLRC3, RAP2A, EPHX4, CAPN2, THEMIS2, TLE5, MATK, PATL2, MRPL10, SAMD3, CPT1A, HLA-DPB1, FLOT1, ITGB7, ZNF683, SPN, CHST12, MED15, CD52, ARRB2, ITGAM, PDZD4, AKNA, SUPV3L1, B4GALT5, PLEKHA1, SH3BP2, NHSL2, HPS1, NCR3, NCALD, ANXA2R, LGALS1, GZMA, PARP15, RASGRP2, PXN, S100A10, PRR7, C1orf21, MAPK1, RAP1GAP2, TGFBR1, GSE1, SLC4A4, TSEN54, PAFAH2, KIR3DL2, LPGAT1, CD300A, MYO1G, STMN3, TUBA4A, MMP23B, CTSC, BCR, TSPAN32, TSPAN2, PYHIN1, TFDP2, F2R, SBK1, C1orf174, KLF3, ASCL2, DSTN, MYO6, IFITM2, CXCR1, PTGDR, ARHGAP25, FTL, MIB2, MLC1, CA5B, MOB2, SETBP1, YPEL1, MIEN1, CD226, GZMM, VGLL4, GRAP2, PLEKHF1, GNLY, LITAF, UBE2Q2, NSG1, JAKMIP2, ENPP5, SKAP2, CACNA2D2, SASH3, SLAMF7, IER3, LAIR1, TMEM181, ITGA5, CD320, FNDC3B, TMCC3, FCGR3B, ZBTB7A, FCRL6, RUNX3, GZMB, BIN2, RRBP1, PTCH1, MXRA7, GSTP1, ZNF276, CCDC28B, ZNF600, AGTRAP, MTSS1, ZAP70, NPC1, FBXO6, BPGM, SLC39A10, SLA2, AOAH, PRF1, BTN3A2, ATG4D, FASLG, SMIM14, CD8B, AXIN1, PDGFD, LLGL2, VNN2

Column: mmc3.xlsx-6_Blood_-_Cluster_Markers-Unnamed_2
Genes (463): SLC8B1, CNKSR2, ANKRD55, CHD7, CD4, MICU3, SESN1, RGS10, PGAP2, TNFRSF10D, PKIA, ANK3, SDCCAG8, SGTB, STMN3, CYSLTR1, RIC3, ITGA6, SNN, RAPGEF6, SFMBT2, TSPAN3, NUP43, PIK3IP1, FBLN5, RMND5B, C12orf57, SUSD3, MPP7, BNIP3L, TSHZ2, ENOSF1, BNIP3, COL18A1, RAB43, DPP4, CFAP68, CASP10, KLHL6, PXYLP1, SLC22A17, EIF4EBP3, VSIG1, BCAS4, PLCL1, NT5C3B, NRIP1, CELA1, SNX9, CTSL, PPFIBP2, CD27, SSBP2, RIN3, YPEL2, CCR7, LIMD2, ZNF677, TSEN2, C1orf162, GPC2, FOXO1, NDFIP1, GPA33, ZNF780B, SATB1, CERS6, GIMAP1, FCMR, MAN1C1, CARF, RCAN3, CITED4, NBPF1, SIRAL2, FCGRT, USP44, PTGIR, DPH5, CHMP7, HSP90AB1, TARBP1, CDCA7L, TRAT1, NEMP2, BEX2, SCAI, CSGALNACT1, DENND5A, CDK5R1, GNG7, SNX29, LCLAT1, LYPD3, PTK2, TMEM220, EIF4B, LTB, RSL1D1, HYKK, FAM153A, HOOK2, NIPAL3, SOCS3, NAA16, RIN1, AFF3, RGMB, RGCC, PIM2, IZUMO4, PABPC1, CALM3, LETMD1, TPT1, DNAH6, RHOH, ST13, RNF144A, GRAP, TIAM1, PPP1R3E, FLNB, SYNGAP1, TGFBR2, EIF2S3, CLN5, BTG2, UBQLN2, LTA, HSF2, CYTIP, HAUS4, CEP170, IMMP2L, PCSK5, APBA2, TTC3, ZNF14, UQCRB, LBH, MGAT4A, MAGEF1, TMEM123, CRLF3, FAM13A, ZNF529, LMO7, COX4I1, BAG3, NPM1, TMIGD2, PLLP, PRMT2, PLPP6, SLC25A37, FBP1, SLC12A6, DPEP2, TACC3, LAGE3, RASGRF2, CREG1, BEX4, GAL3ST4, RENBP, MYC, ACSS2, SVIL, ROBO3, URGCP, IFT38, MLLT3, MEF2A, LEPROTL1, TOMM7, KCNQ1, TXK, NELL2, GCA, TMEM177, HRH2, POLR1E, STMN1, CHI3L2, TTC12, EIF3H, B4GALT4, PCMTD2, SLC25A45, HEMK2, ZC4H2, BCL2, IL7R, HEBP1, ATP1A1, PPA1, EEF2, ERC1, TPCN1, ALS2CL, NFKBIZ, VIPR1, MPP1, ATM, ZNF141, CCDC141, GIMAP5, ZNF606, RAB30, EEA1, LGALS3BP, PRRT1, ALKBH2, EEF1D, RBM11, FBL, RNF157, TMEM243, SFXN4, PIM1, GAMT, NET1, RALGPS2, ZNF609, SLC16A10, TMEM63A, RNF138, HIF1A, LGMN, GPR160, TRABD2A, SLC7A6, IL6R, LIMS2, HEMGN, BDH1, TSGA10, BZW2, DNMT3A, PCED1B, HNRNPA1, PSIP1, ID3, CRTC3, PLPP1, TRIM73, ZMAT1, ADI1, PRKCA, THAP2, AP3M2, NOG, NUCB2, TCF7, ULK2, NSA2, CHD3, ZNF302, LYRM9, STAP1, TOP1MT, LRRN3, TAF4B, CMTM8, DIP2B, RASA4, GPRASP1, JAK3, TMEM204, PAICS, PPT1, PNISR, ALPK1, ZNF439, HIP1R, ATG9B, ADPRM, ANP32B, FAM117B, TMEM25, LSM5, YEATS4, METTL21A, EPHX2, IL4R, ZNF550, TMEM106B, FAAH2, GGT7, SERINC5, SYDE2, PRKAR1B, SARDH, EPHB6, TLE2, NME4, LINS1, ZNF75A, IFNGR2, GYPC, MPI, ACVR1C, FBLN7, RHPN1, METAP1D, NOSIP, PLA2G12A, BCL11B, EEF1A1, EIF3E, TCEA3, CNN3, KANK1, FLT3LG, ZFTRAF1, SESN3, OBSCN, AEBP1, TMEM45B, APBB1, SLC40A1, TATDN1, SMPD1, HSPB1, TOM1L2, UBIAD1, HSBP1L1, FN3K, PLXDC1, EPHA1, GRINA, NCF1, EEF1G, SYPL1, GIMAP2, ACTN1, AIF1, TESPA1, ZNF274, TECPR1, CD55, TFAP4, ABLIM1, MZF1, UXT, CLEC11A, DHRS3, APP, ZNF844, CFP, KRT18, NUAK2, SARAF, DGKA, ZNF506, IL17RA, PDE3B, ZFAND1, ZNF467, UBE2E2, CAMK4, PDE9A, HOOK1, LTA4H, KNOP1, IMPDH2, AGMAT, GCC2, SNPH, STRADB, GSTM3, LEF1, RAB34, ZNF101, SRSF5, ZNF563, MAL, HSPD1, PLEKHB1, EBPL, PAQR8, PITPNM2, U2AF1L4, HIPK2, MARCHF3, OXNAD1, SERP1, SULT1A1, SPINT2, PDE7A, SELL, ZNF10, ZFP62, ADTRP, SF1, NACA, MAML2, TRDMT1, SERPINE2, EIF2D, KAT2A, TTN, WDR89, MX2, KLF7, GSTM2, FOXP1, BTG1, CD7, ZNF397, AK5, INPP4B, SUCLG2, PDK1, FHIT, BEND5, SCML1, ZSCAN18, TUT1, MBNL1, EIF3L, IGF1R, IPCEF1, BACH2, SLC2A11, LDHB, PPP1R2, TMEM263, TNK1, MARCKSL1, ALDH5A1, EEF1B2, FUS, PELI1, CENPV, ANKRD26, STX16, PABPC4, SREBF1, HIVEP1, CEP68, SH3YL1, FAM184A, SERTAD2, DBNDD1, IL6ST, TMEM38B, CCDC106, OXR1, DACT1, LYRM7, RAB3GAP1, ALKBH7, CD40LG, THEM4, NAT9, LDLRAP1, PLAG1, GRK5, H1-0, APEX1, EDA

Column: mmc3.xlsx-6_Blood_-_Cluster_Markers-Unnamed_10
Genes (871): NCR1, PPP1R18, TPM4, ADD1, PRKCH, SLA2, CDC42EP3, ZCCHC17, HSH2D, BTN3A1, GNGT2, PPP5C, SPN, RASSF4, ARHGAP10, CALM1, SRGN, DRC9, FBXO6, ZNF490, PFN1, PLEK, JAKMIP2, PMAIP1, AHNAK, SYT11, TRPV2, HLA-DMA, RCAN2, RUNX3, CD226, GAB3, NCR3, SRPK2, VPS26A, SDF2, IFI27L2, HDAC9, TNFSF14, DIP2A, MSN, FAM8A1, LAIR1, GALNT6, APOL6, LDLR, HPS3, DBN1, RNF167, HIVEP3, MAPRE2, DERL1, GABARAPL1, CD300A, ARPC2, RNPEPL1, BCL2L1, MTMR12, PDZD8, GNPTAB, MEF2D, TLN1, MTPN, RAPGEF1, C12orf75, CDC14B, EXTL3, BIN2, GZMM, RASSF1, MYO1F, ANXA1, C11orf21, CALHM2, KLRF1, SCD5, GLIPR2, SOX13, DGKD, DGKQ, B4GALT5, C19orf12, PTCH1, PLEKHO2, LSS, APAF1, GLUL, UBE2A, PYROXD2, SSBP4, NHERF1, TBX21, FBXW5, FGFBP2, EVA1C, NMUR1, PPP6R1, C1orf216, VASP, CERCAM, ICMT, ITGAL, DPM2, GNLY, IL32, VIPR2, CD8A, PIK3AP1, DRC2, PTPN18, CDKN2A, FKBP1B, CYRIB, IL18BP, LPCAT1, CYRIA, CST7, STK39, DUSP23, PLEKHA1, PLAAT2, PTPRM, GET3, PIP5K1C, HLA-C, HLA-DRB5, SLAMF6, CAST, MSC, LSP1, FCGR3A, RNF166, MAPKAPK2, SLC15A4, PDE4A, FCGR3B, GLIPR1, PXN, FCRL3, MIB2, TRAPPC10, TYROBP, MAST3, DENND3, UTS2, SLFN12L, IKBIP, ST8SIA4, HERPUD1, G6PD, NCOA1, SUPT4H1, TIGIT, DYRK1B, LCP1, PIK3R5, TUBB4A, BAZ2B, SLC4A4, ADAM10, PSMB9, C3AR1, MYOM2, MXRA7, IDH1, STX3, FAM169A, ST8SIA6, LPAR5, CCPG1, ZBTB44, FHL3, HLA-DPB1, DUSP2, MYBL1, VGLL4, LYAR, CFLAR, MICAL2, ADGRE5, SDF2L1, FAM53B, SGPL1, TCF7L2, ZFYVE28, SIRT2, PROCR, PLEKHF1, CLTC, ERBB2, ADIPOR2, PAM, NRAS, SLC75A1, ABR, BMAL1, VPS37B, CAPN2, USP24, PSME4, DOCK5, MAD2L2, ATG2A, GALNT10, MYD88, NFATC2, ZNF600, EPB41L4A, CHST12, RHEBL1, KLF10, ZNF808, DHRS7, PPP2R2B, ABHD17A, GPR141, ST3GAL4, GAS7, PTMS, MARK4, F2R, TAF1B, RCBTB2, MPST, SH2D1A, IQGAP2, ILRUN, C6orf62, GSK3A, KLRC2, E2F3, SERTAD3, OSBPL7, UTRN, CCDC107, CDADC1, ITGB2, GZMH, FCRL6, GUK1, PLEKHM1, C2, APLP2, NHSL2, AXIN1, TOR2A, LIMK1, CYTH4, TSPAN2, ITGAM, STX7, FADS2, ADAP1, MEX3C, EIF5A2, SSX2IP, C1orf21, IGFBP3, FCRLB, CCDC102A, GTSF1, GSE1, NPRL2, EBP, GCLM, PLAAT3, RALGDS, TNFRSF1A, HLA-DRB1, PRDM1, TGFB1, CD70, PDLIM1, ATL1, SLC25A42, RAP2A, NKG7, LYN, RAB8B, FBXL6, HLA-DQA1, PRF1, CAPNS1, PPP1CA, MYO9B, USP28, CTSW, RABIF, RABGAP1L, ATP10D, SPECC1, APOBEC3C, ARHGAP26, XPNPEP2, DIAPH1, NCALD, ASL, FGL2, HENMT1, HCST, SKAP2, MCOLN2, ACTA2, FLNA, TFDP2, SAR1A, SAMD9L, VNN2, HTT, TTC13, NUMBL, CARD16, HLA-G, TTC38, WDTC1, MANF, GBP5, FADS1, GPR68, IQSEC1, ATP1B3, PRR5L, ACAA2, TP53I11, CDK2AP2, OASL, ELF4, ARRB1, EPS15, PLEKHG3, BSG, CD81, KLRC1, FUCA1, PPARA, CES1, NUGGC, GPR137B, TM4SF19, IFITM2, IKZF2, CD160, HOPX, IDH2, B4GALT4, ABI3, SIPA1, ITPRIP, PRKCB, BPGM, CLIC3, RHOB, DOCK11, BTN3A2, ZBTB38, CTSC, ENC1, IRF1, SEPTIN11, PTS, SMKR1, UBB, RAB11FIP4, EOMES, S100A4, AGTPBP1, ATP1A3, B3GAT1, CD2, LYST, POMP, LRRC8A, AKR1C3, CCDC12, STRN, DBI, ARSD, SASH3, CALR, SLC25A4, VCPIP1, LITAF, LASP1, RFTN1, NAA40, TBK1, ARPC5L, PHLDB2, GLTP, ARHGAP18, MYL12B, UAP1, SH3BGRL3, WIPI1, MXD4, ZDHHC24, RRAS2, ASCL2, PTPN7, SNX18, CX3CR1, MBNL3, RAP1GAP2, RAP1B, CFH, CXCR1, FNDC3B, MAP2K3, KAT2B, CASP1, TPST2, SERPINB6, BHLHE40, PLEKHA5, MACF1, PTTG1, FEZ1, SH2D1B, BCL7C, SLC27A3, APOBEC3H, RAB37, GSAP, ATP8A1, GK5, SH2D3C, ENDOD1, S100A6, ACTN4, MYL6, CTNNA1, LCORL, PPP3CA, PIP4K2A, PPP2R5B, PTPRE, PIK3CG, CCDC112, EPHX4, TTC22, SMAD5, AUTS2, GOLM1, PSENEN, SNX10, SLAMF7, JAZF1, ATP6V0D1, KIAA2013, CLSTN3, EMP3, ADRB2, TAOK3, MRPL10, PLOD1, ARAP2, TMEM62, DNAJC1, SLC2A1, KLRC3, SSH1, BCR, MYO1G, DAPK2, COMMD5, PARP15, SCAMP4, TPRG1, C1orf174, CD3G, PCDH1, LLGL2, EFHD2, APOBEC3G, COL6A2, ANXA2, FGR, UBE2E3, IFI16, ARHGEF12, RHBDF2, GNS, PLAAT4, C11orf24, ADAM15, HLA-DRA, AKNA, OSTF1, PREX1, PTRH1, ZBTB7A, NCOR2, TMCC3, ARIH2, FCHO2, TNFRSF1B, ITGB7, MVD, TBC1D19, PTPRC, FYN, SLC20A1, MAN1A1, SPON2, ATP2B4, PALLD, INSIG1, KIF21A, ZNF778, DDAH2, AKAP13, IDS, IKZF3, CST3, QTMAN, ADHFE1, PTPRA, FAR1, TOX, PTPN4, SLC2A8, STK40, RNF19A, MT2A, PPP2R5C, ABCA2, RAB9A, MTMR2, IL2RB, NACC2, CD2BP2, TESC, WDR41, VCL, SYTL2, CD63, MAF, TMEM181, PLCG2, STARD4, APMAP, SLCO4C1, CFL1, OGFRL1, CLUH, KCTD10, LILRB1, APOL1, WDSUB1, HEG1, SLC25A24, AGTRAP, KIAA1671, TPP1, PHTF1, RNF213, BFSP1, CD320, RCN1, SUSD1, FYCO1, GNG2, GYG1, MXD1, ARHGAP25, CIMAP2, RAB27B, PLCB1, KLRB1, CPD, BATF, CTBP2, DMKN, LAT2, EIF4G3, TSHZ3, SYNGR1, MLC1, GLCCI1, KLHDC4, MIEN1, REL, B3GALT4, CIDEB, GALC, SLC25A20, IL18RAP, RABAC1, ADGRG5, SMIM14, NAA50, MYO6, HLA-DPA1, IFNGR1, NFATC3, KIR3DL2, CD74, ITGA5, LAIR2, KIR2DL3, STAT4, NDUFB7, KIR2DL1, PCYT1A, JAKMIP1, SLC25A29, ASB1, ZBP1, TMEM127, RAB1B, ACSL4, PPM1L, CTBP1, PLXND1, ANXA4, NFKBIB, ZEB2, CD244, PDGFRB, GFI1, POP4, PTGDR, SETBP1, GEMIN7, MAPK7, NMB, KLRC4, AKT1, LGALS1, ADGRG1, APOBR, CDKN2D, OSBPL5, RRBP1, CMIP, PLAC8, TBKBP1, PTPRJ, RGS9, VANGL1, SLC1A5, PTPN12, SNX11, REEP5, TFEB, ZNF276, MAP3K8, IGFBP7, SBK1, NAPB, SYTL3, GPR65, PPP1R16B, PICALM, S1PR5, SNTB1, MCTP2, PYHIN1, PTP4A2, XCL1, SEPTIN7, RAB29, RASGEF1A, PDZD4, RCC2, FOSL2, TMX4, IL12RB1, ACTR1A, MATK, WDR45, LCNL1, CCDC92, SMAGP, MIDN, RNF135, ZBTB37, CLEC2B, PIK3R3, CMC1, F8, ADCY7, RAP2B, SPTY2D1, TTC16, RGS3, STK10, RAB27A, RHOC, GTF3C1, RORA, CHN2, ZNF683, CCDC88C, UBR2, TBPL1, MBP, CRTAM, XCL2, CYP51A1, INPP5D, TMEM109, GSTP1, ENPP5, ENPP4, NIBAN1, CLCF1, SESN2, VPS16, KLRK1, CD151, GALNT1, DSTN, FASLG, GZMA, USB1, IFIT2, SLC14A1, TGFBR3, SLC35B1, TSEN54, FIG4, FOXO3, SNTB2, DDIT3, METRNL, SYNE2, HLA-B, ITPRIPL1, ABCB1, KIR3DL1, ITGA4, CAP1, SAMD3, IFNG, MAP4K5, GPAA1, ITCH, PARP8, LAG3, ARL8A, ACOT4, CTNNBIP1, CD8B, SMAD7, TGFBR1, NPC1, GZMB, C17orf58, VPS18, PRR5, SFT2D2, ST3GAL5, MMP23B, COMMD4, TGFBR3L, PAFAH2, GFOD1, CACNA2D2, CYBA, BZW1, AGPAT4, ATG4D, PTPN22, REEP4, PATL2, CD58, PILRB, MVB12B, DHRS4L2, NCAM1, PLEKHA2, MT1E, RAB11FIP5, VAV3, NBEAL2, CPPED1, TSPAN32, PROK2, ITGB1, ZNF335, CPT1A, BCAP29, ELOVL6, ACBD5, MTSS1, CTSD, SCP2, KIF19, ZBTB49, LGR6, CCDC28B, YES1, RHOBTB3, MAPK1, LPGAT1, CAPN15, PSTPIP2, SYNE1, FAM3C, DYNLL1, CARNS1, SH2D2A, TACC1, SPPL2A, CLIC1, SSBP3, ID2, STARD3NL, PRSS23, PI4K2A, SLK, ZNF365, ELOVL1, TSHZ1, ARL6IP1, B4GALT1, SERTAD1, PDGFD, GNAI2, GNAL, PYCARD, ADAM8, NEDD9, DOK2, IDI1, YWHAQ, KIF13B, ABHD2, AOAH, HOXB4, CEP126, TCP11L1, CADM1, CEP78, CD53, AGAP1, SH3BP2, RNF125, SLC66A3, CBLB, HLA-DQA2, GALNT3, AGK, STOM, PDIA3, KLRD1, PTGDS, IGF2R, KLRG1, DTHD1, RNF169, GNAO1, KIFC3, COLGALT2, YPEL1, FADS3, TUBB4B, GDPD5, CAMK2N1, CXXC5, DRAXIN, ITGAX, ARL4C, POFUT4, PPP4R1, SIGLEC9, STX11, IQGAP1, CD99, SYAP1

Column: mmc3.xlsx-6_Blood_-_Cluster_Markers-Unnamed_18
Genes (514): CMTM7, HINT1, TSPYL4, IL2RA, STAT5A, CEP68, BAG3, KCNN4, AFAP1, MXI1, ST6GALNAC1, CORO1B, APP, FBXO34, DDX39B, PHLDB3, LDOC1, VAMP2, PBXIP1, MID1IP1, GRAP, HSPB1, MTM1, EDEM1, BEX4, BEX5, FKBP5, LDHB, IRF9, EPHA1, R3HDM4, PFKP, PTDSS1, ADTRP, IL6R, MFGE8, CBX7, MAGEH1, CBLL1, KLF7, FHIT, IMMP2L, NUDT14, SNN, PIK3R1, TTC12, RNASET2, LDHA, ACSL6, EPHX2, TNFRSF25, GCA, STT3B, CDKN1B, OPTN, FAAH2, SGSH, TNFAIP8, MEOX1, LTB, CNST, PPARD, PAG1, PHF1, GORASP2, USP3, SOD1, ARL4A, KLHL6, SLC26A11, RHPN1, PLD6, SERINC5, PIGC, MAL, COTL1, LIMS1, ID3, ADAM19, ISYNA1, MAST4, NPM1, P2RY10, DPEP2, CISH, IL6ST, TIFA, TAB2, LRP10, UBQLN2, ECE1, MYC, B3GNT9, SYPL1, TRAF3IP2, SRSF5, CD28, TAGAP, USP46, SARDH, F11R, CMTM8, TBC1D4, LEF1, ARHGAP5, GIMAP5, ENO2, LRRC8D, C3, ZFP36L2, MAGEF1, GPSM3, TMEM14C, ITGB1, RRS1, ASAP1, MAP4K2, FTH1, PABPC1, BTG2, CD40LG, TCP11L2, STMN3, RARA, ADAM23, TLR1, AREG, IL23A, CXCR5, CXCR4, TTC39C, CKAP4, SFXN1, THOC3, RNF214, IGFBP3, DDIT4, FLT3LG, PASK, DGKA, STAM, GREM2, PPP1CC, SUSD3, GATA3, TSPAN18, LEPROTL1, TAGLN2, MICU3, SNX15, PLP2, DENND5A, TPCN1, TACC3, KLF6, PCSK1N, HNRNPA1, CLDND1, HRH2, TRIM47, SLC40A1, TNFSF8, HYI, PTGER2, SH3BP5, PIK3IP1, PLCL1, UGCG, ZNF575, ICOS, RELB, H1-0, CD27, TRAT1, NFKBIZ, ATP1A1, RASA4, SLC22A17, PIM2, DUSP5, ABCG1, VIPR1, CASP6, LIME1, CEACAM21, CRTAP, CDC14A, EID1, CCR7, CRIP2, SLC9A9, TNFRSF4, CD69, PMF1, FXYD1, NSMCE3, CD200R1, ST8SIA1, NFKBIA, MORC2, FBLN5, VAT1, YEATS4, CHMP7, NMRK1, SEPTIN10, ANO9, NOSIP, GCSAM, CYSLTR1, ELK1, EHD4, DUSP1, ADSL, HAPLN3, TSTD1, CD48, EIF2D, TSHZ2, MPRIP, CYB561, PLK3, MAN2B1, TRIB2, ANK3, AHR, RNF138, PARL, PARP3, TOM1, SIGMAR1, PNMA1, ANKH, INPP4B, CFP, C1orf162, TJP3, CNBP, ALS2CL, EPHA4, HMGA1, RAB3GAP1, LPAR6, DAPP1, RCAN3, IGFLR1, PACSIN2, IRS2, ACVR1, AFF1, GOLGA7B, NOMO2, TBXAS1, TCF7, SLC2A3, RCBTB2, S100A11, PELI1, SELL, PJA1, SFMBT1, GPHN, PPP1R15A, GPR15, EEPD1, PIM3, GPR150, SLC8B1, FCMR, TNFAIP3, CYLD, AKT3, DHRS12, USP53, DNPH1, ZC2HC1A, CTSB, SORBS3, HNRNPLL, ADGRE1, AXIN2, MARCKSL1, DOCK9, FHL1, EPHB6, KLF9, CORO7, TMEM45B, ARID5B, ELAPOR1, EGLN2, SOD2, CFAP36, TNFRSF10A, JUNB, ZBTB10, CA5B, NR3C1, BACC1, PIM1, FXYD5, OSBPL10, ELOVL5, LGALS9, CCR4, SSBP2, CD4, NCDN, MFHAS1, FXYD7, MICAL1, NAPRT, TSC22D3, NAP1L1, PRORP, PKIA, SH3YL1, NFRKB, LDLRAP1, SOCS3, TACO1, PLEKHB1, HNRNPA0, SYNJ2BP, SGK1, TIAM1, GSTK1, UBE2E1, IFNAR2, TCEA3, INF2, KALRN, KRT1, DUSP16, IFNGR2, GALT, ABHD14B, M6PR, SESN3, DNAJB1, FOXP1, NFIC, PFKL, CSRNP1, RHBDL1, TLK1, ADI1, RIC3, BIRC3, MX2, TFAP4, F5, GCNT4, CRYL1, GPR146, SOCS1, GOLGA7, IZUMO4, BEX2, NECAP2, HMGN1, FOSB, SCGB3A1, EIF4EBP3, AGFG2, EDA, NDFIP1, EIF4A2, UBASH3B, TMEM121, MORN3, ZNF483, CD82, SPINT2, TMEM123, CREBL2, EIF3H, KLF2, ZC3H12A, ABCC1, JUN, CHD7, TAF9B, NPDC1, ITM2A, PDE8A, CITED2, MKRN1, EIF3E, ST13, JMJD7, TIMP1, PABPC4, PTPRN2, LPAR2, MALT1, EEIG1, SPOCK2, BET1L, LYPD3, USP10, LSR, FBXL16, RGCC, ANKRD55, GPX4, IL7R, NFKB2, SIRPG, FAM13A, ARHGEF18, VSIG1, PKM, GNAQ, SLC44A1, TP53INP1, AGO2, AKIRIN1, TNFSF10, MAP3K1, PHTF2, SORL1, LGALS3BP, PLCD1, GPR183, SGPP2, CBR3, ATP2B1, CD5, DEGS1, ICAM2, ASB13, MORC4, EVI2B, HOOK2, ARPC1A, PI16, EIF4B, PLPP1, HIVEP2, CAMK4, TRABD2A, THEM4, PFN2, EIF3L, AQP3, SMCO4, TRAF1, NCK2, PDP1, EEF1G, WNT7A, ARHGAP15, RTKN2, SLC39A8, PTP4A3, WDR86, HPCAL1, LRIG1, CAPG, ZC3H12D, DEAF1, FBXL8, MSRA, ATG9B, FOS, IL4R, ANKRD13A, PDE4DIP, SUN1, VIM, KCNQ1, PLIN3, TRIM2, LY96, SLC25A25, NFATC1, EEF1A1, CTSL, CCR6, CSGALNACT1, SARAF, SUSD4, KCNA3, PRKCA, ABHD14A, PHC1, ANP32B, EPC2, CD6, PPP1R2, SGTB, TESPA1, ETV6, AP3M2, PPP1R3F, RGMB, TMEM156, ANXA1, PEBP1, EEF2, ALKBH5, LXN, LIMS2, ING5, CD44, FBLN7, LYL1, VOPP1, CLN5, CCNI, RILPL2, S1PR1, TRADD

Column: mmc3.xlsx-6_Blood_-_Cluster_Markers-Unnamed_26
Genes (267): BTD, FXYD7, SEC61B, TSPAN18, IFITM2, LPAR6, INF2, CRYBG3, OSM, TRIM2, SAMSN1, CD82, CTSB, IL6R, IL7R, GPR146, LTB, FLT3LG, TSPAN2, LGALS1, CYSLTR1, PLP2, UNC93B1, ARL4A, CRTAP, FAM89B, TYMP, NPDC1, VCL, CHST7, VIM, RGS16, CFAP36, ACE, PPP1R9B, MAST4, S100A6, SVIL, SOS1, NCF4, SEPTIN11, CTSA, CD58, RARA, CD52, CXCR3, AHR, CORO1B, MAF, AIRE, AMPD2, YWHAH, PLEC, RHBDL1, TBXAS1, LTC4S, GNA15, KLF8, TMEM60, ANO9, UBXN11, SMAP1, C4A, CACNA2D4, PRDX1, KIF5C, SLC39A8, GATA3, RGCC, MPRIP, MGAT5, AHNAK, IFI44L, MINK1, ALOX5AP, TIAM1, TPD52, GPR171, ANKRD28, TAGAP, ICAM2, CD40LG, GPAT3, MDFIC, ANXA5, ADAM23, PPP1R14B, CLIC1, TRADD, CCND2, TAGLN2, ATP8B2, MB21D2, USP10, INPP4B, NICOL1, ETV6, IL23A, A1BG, TXN, NR1D1, LDOC1, ANXA1, LPGAT1, MYO1C, BIRC3, ELAPOR1, SYNJ2, EPS8L2, KDSR, EHD4, TIMP1, CLU, CCR10, IL4I1, RASSF2, TMEM65, GSTK1, CYB561, AUTS2, EEPD1, TNFRSF4, AQP3, CDC14A, MARCHF9, CAPG, CYSTM1, FBXL8, FBLN7, FXYD1, ANXA2, ANK3, NIBAN1, MGST3, ALOX5, EMP3, FUT7, PTPN13, HYI, TRIM47, TNFSF12, MFHAS1, SLC35C1, TNFSF10, PHTF2, FRY, FAS, REEP3, BCL3, MAL, PAG1, ADAM19, TNFSF13B, LOXL1, LMNA, ERN1, USP46, S100A4, TTC39C, FRMD4B, NBEAL2, GNAQ, THEM4, COMTD1, KLF6, LGALS3, CMTM6, ZBTB7B, KRT1, NCOA7, NME2, GCSAM, LTA, CISH, RNF214, PLEKHG3, RNF24, CALHM2, TRIM46, PNP, GDPD5, NSG1, DUSP16, GPR15, RORC, FHL1, TNFRSF25, CRIP2, LMO4, TSPAN15, WNT7A, CFH, CCR4, B3GNT9, ELK3, CCDC167, SH3BGRL3, CD4, ST6GALNAC1, PERP, UBE2Q2, CD226, LYL1, RAB11FIP1, WDR86, IFI44, SYNE3, EGLN3, CD200R1, NHSL2, ELOVL4, GPR183, ARHGAP15, SIT1, BHLHE40, TNF, TRAT1, GPR150, CCR2, GLIPR1, CCR6, PI16, LST1, COTL1, MAP3K1, KAT2B, TNFRSF18, ANTXR2, CD151, FXYD5, RUNX2, S100A11, ATP2B1, FBXL16, DPP4, SUSD4, PTP4A3, IL32, S100A10, ID3, DNLZ, FAAH2, CTSH, SNAI3, P2RX4, GPR25, LSR, CD28, CBR3, GLIPR2, SLAMF1, EPHA4, SMDT1, IL2RA, PDE4D, PTGER2, CRIP1, PRDM1, ITGB1, RARG, CCR8, DMTN, SLCO3A1, SLC40A1, PIEZO1, MIF, KLRB1
